Paper: PMC5394920
Gene lists read by software from the paper's tables and supplementary files (Rummagene). Names were converted to human gene symbols, whatever the organism studied; row order is not kept.

Column: pr.116.013441.nxml--Clock_Regulators
Caption: and checkpoint functions of the cell cycle clock have been identified as being clock-controlled (**Table 1**)  Cell cycle components regulated by the mammalian circadian clockCLOCK:BMAL1REV-ERBαNONODEC1PER1PER2CRY2/TIMELESSCSNK1DCSNK1E
Genes (6): BHLHE40, CSNK1D, PER2, PER1, CSNK1E, NONO
